Paper: PMC12658367
Source: Rummagene, which extracts columns of genes from supplementary tables. Genes are given as human symbols even where the study used another organism, and not in the table's order.

Column: ohpd-23-739.nxml-Table_S10-Gene
Genes (12): ALPL CCDC33 CCDC91 ERC2 IREB2 IRF5 MFHAS1 MSRA SGIP1 SIGLEC5 SPG11 TNPO3
